Gene lists read by software from the paper's tables and supplementary files (Rummagene). Names were converted to human gene symbols, whatever the organism studied; row order is not kept.

Genes (10): CDC42, GDNF, GNG12, GSK3B, IRS2, KRAS, NRAS, PIK3R3, PRKCA, SOS1
Column: 12891_2021_Article_4894.nxml--Down-regulated_DEMs
Caption: The top **3**  Top 10 hub genes of the significantly up-regulated and down-regulated DEMs in the PPI network ranked by MCCScoreNR3C1PPARGC1ASUMO1MEF2CFOXO3PPP1CBMAP2K1RARARHOCCDC23CREB3L2

Genes (11): CDC23, CREB3L2, FOXO3, MAP2K1, MEF2C, NR3C1, PPARGC1A, PPP1CB, RARA, RHOC, SUMO1
Column: 12891_2021_Article_4894.nxml--Unnamed_3
Caption: The top **3**  Top 10 hub genes of the significantly up-regulated and down-regulated DEMs in the PPI network ranked by MCCScoreNR3C1PPARGC1ASUMO1MEF2CFOXO3PPP1CBMAP2K1RARARHOCCDC23CREB3L2

Genes (599): AAK1, ABCC1, ABI2, ABL2, ACSM2A, ACVR1B, ACVR2B, ADAR, ADARB1, ADCY2, ADCYAP1R1, AFF2, AFF4, AFG2A, AGO2, AHCYL2, AK7, AKAP11, AKAP7, AMER2, AMMECR1, ANK2, ANKFY1, ANKRD34A, ANKRD52, ANO6, ANP32E, ANTXR2, APBB2, APOA5, ARF3, ARFGEF2, ARFIP2, ARHGAP6, ARHGEF18, ARHGEF33, ARID3B, ARIH1, ARK2C, ARL13B, ARMC8, ATF7IP, ATP2C1, ATRN, ATXN1, AVPR1A, B4GALT6, BACE1, BARD1, BBX, BCL2L1, BCL2L2, BEND3, BHLHE40, BICC1, BMP2, BNC2, BNIP3L, BRI3BP, BSN, BTG1, BTN3A1, BZW1, C18orf54, C22orf23, C3orf18, CA10, CACHD1, CADM1, CALN1, CAMK1G, CAMK2D, CAPRIN1, CAPZB, CARF, CASP10, CBFA2T2, CBX5, CCDC117, CCDC126, CCNY, CDC23, CDC42, CDC42EP3, CDC42SE2, CDK6, CDKN2AIP, CELF1, CEP104, CEP41, CFAP418, CHD2, CHST9, CLDN19, CLEC5A, CLNK, CLOCK, CLVS2, CNTD1, CORO2A, CPSF6, CREB3L1, CREB3L2, CREB5, CROT, CSDE1, CSMD1, CTBP2, CTDSP1, CTDSPL2, CTSK, CTXN2, CX3CL1, CYP26B1, CYP8B1, DAAM1, DAAM2, DBN1, DBT, DCAF10, DCAF16, DCDC2, DCLK1, DCLRE1A, DCP2, DCUN1D3, DDI2, DDX3X, DDX52, DENND1A, DENND5B, DESI2, DGKG, DGKH, DLG2, DNAJC18, DRAM2, DSG3, DUSP18, DUSP26, EDEM1, EEF2, EFCAB14, EFNA5, EFNB3, EFR3A, EID1, EIF2AK1, EIF3M, EIF4B, ELL2, ELMOD3, EMX1, ENAH, ENTPD1, EPCIP, EPHB2, EPM2AIP1, ERI1, ESRRG, ETNK2, ETS1, EVI5L, EXOC5, EXTL3, FAIM2, FAM13A, FAM168A, FAM169A, FAM47E-STBD1, FAM53C, FAM76A, FAM78B, FAXC, FBXO46, FBXW2, FEM1C, FGF12, FHIP2A, FIGN, FLRT3, FNDC3B, FOSL1, FOXC1, FOXJ2, FOXN2, FOXN3, FOXO3, FOXP4, FRMD5, FRS2, FURIN, FUT9, FZD5, GAB1, GABRA3, GABRA4, GABRB2, GABRB3, GALNT15, GALNTL6, GAS2, GAS7, GATAD1, GATAD2B, GDAP2, GDNF, GGA2, GIT2, GJA5, GLYCTK, GMNC, GNG12, GORASP2, GPAM, GPBP1, GPR137C, GPR26, GREM1, GREM2, GRIN2C, GSK3B, HAPSTR1, HBS1L, HCCS, HCN1, HECTD2, HECW1, HIF1AN, HIPK2, HMGN2, HOOK1, HOXD13, HP1BP3, HSPA12A, HSPA4L, HTR2A, HYCC2, IGF2, IGF2R, IKZF2, IKZF4, IL18BP, IL2RG, ILDR2, IQSEC3, IRF6, IRS2, ISY1, ISY1-RAB43, JDP2, KANK1, KCNB1, KCNK2, KCNK3, KCNN3, KCNQ3, KCNRG, KDM4A, KIAA0408, KIAA0930, KIF2A, KLF12, KLF7, KLHL28, KPNB1, KRAS, KRR1, KSR2, L3MBTL3, LANCL3, LCOR, LHFPL2, LHFPL3, LIF, LIMD2, LIMS1, LIN28B, LMO3, LMOD1, LPAR1, LPGAT1, LPP, LRCH2, LRP6, LRTM2, LSAMP, LSM14A, LURAP1L, LYPLA1, MAP2K1, MAPKBP1, MARK1, MAT2A, MBNL2, MBTD1, MCPH1, MED19, MED6, MEF2C, METTL21A, MEX3A, MFAP3, MKNK2, MLANA, MMAA, MMP16, MMRN2, MOB3C, MPP7, MRAP2, MRPS16, MSI1, MSI2, MSR1, MTCL2, MTMR9, MTRF1, MXRA8, MYRIP, NCALD, NCEH1, NEBL, NEGR1, NFASC, NFIB, NFIX, NHLH1, NIPAL2, NKAIN1, NKPD1, NPAS3, NPC2, NPPC, NPR3, NR2F2, NR3C1, NR4A3, NRAS, NRK, NSFL1C, NSUN4, NUFIP2, OAZ2, ODF2L, OGFRL1, OSBPL6, OTUD4, OXGR1, PABIR1, PAIP2B, PAK3, PAK6, PANK1, PANK2, PANK3, PAPPA, PARM1, PATZ1, PAX7, PCBP4, PDE11A, PDE3A, PDE4D, PDIK1L, PEA15, PELI2, PEX5L, PFN1, PHF21A, PHF3, PHF6, PHKA1, PHLDB1, PI15, PI4KB, PIGX, PIK3R3, PKD2, PLAG1, PLCB4, PLEKHA3, PLEKHG2, PLEKHO2, PLP1, PMP2, PNN, POGLUT1, POM121L12, PPARGC1A, PPIL6, PPM1L, PPP1CB, PPP2R5E, PPP4R2, PPP6R3, PRDX3, PRICKLE2, PRKACB, PRKCA, PRPF40A, PRUNE2, PSD3, PSEN2, PSMA5, PSMD5, PSMF1, PTCHD1, PTPN1, PTPN4, PTPRN2, PWWP2A, QKI, RAB11FIP1, RAB30, RAB3B, RAB43, RABGAP1L, RANBP10, RAP2C, RARA, RAVER2, RBM20, RBM27, RBM8A, RBMS1, RBPJ, RBPMS2, RDH8, REPS2, RHOBTB2, RHOC, RIMKLB, RIMS3, RIMS4, RNF138, RNF38, ROBO2, ROCK2, RORA, RPAIN, RPRD1B, RRP8, RUNX1T1, SAMD12, SAMD8, SCAI, SCN3A, SCYL3, SEC22A, SEC63, SEL1L, SERINC3, SF1, SGMS1, SH2D3C, SIAH3, SIDT2, SIPA1L2, SIX3, SKI, SLC16A2, SLC16A7, SLC17A4, SLC22A23, SLC23A2, SLC24A2, SLC35A3, SLC8A1, SLCO1A2, SLCO2A1, SLFN13, SMC2, SMG7, SMPD3, SNTG1, SNX18, SOCS5, SOCS6, SORL1, SOS1, SOX17, SPA17, SPATA17, SPATA2, SPRED1, SRF, SRGN, SRR, SRSF2, SSR1, SSR3, STC1, STEAP2, STK24, STMN1, STOX2, STS, STX16, STXBP1, STXBP5L, STYX, SUMO1, SUV39H1, SYT7, SZRD1, TANC2, TCF12, TCF4, TCF7L2, TCN2, TEAD1, TET2, TEX19, TFDP2, THAP11, THBD, THRA, TIMM17B, TLK1, TMEM212, TMEM237, TMEM26, TOMM40L, TPBGL, TPH1, TRAF3IP2, TRIM39, TRIM44, TRIM67, TRNT1, TRPS1, TSR1, TTC14, TTYH3, TUSC2, TWF1, TYSND1, UBA5, UBE2H, UBE2W, UBN2, UBTD2, UCHL5, UHMK1, UHRF2, UNC5D, URM1, USP13, USP3, USP38, USP47, UVSSA, VANGL1, VASH2, VCF2, VEZF1, VGLL3, VKORC1L1, VPS13A, VPS26A, VPS37A, WDR5B, WIPF2, WNK3, WNT2B, XIRP1, XKR4, XPR1, YTHDF3, YWHAG, ZBTB18, ZBTB20, ZBTB38, ZBTB43, ZBTB44, ZC3H12C, ZC3H4, ZCCHC17, ZCCHC3, ZFHX2, ZFP3, ZFP62, ZFPM2, ZMAT3, ZNF148, ZNF268, ZNF275, ZNF302, ZNF431, ZNF445, ZNF529, ZNF568, ZNF585A, ZNF701, ZNF704, ZNF770, ZNF830, ZNF84
Column: 12891_2021_4894_MOESM1_ESM.docx-0-Target_genes
Caption: above four databases were screened by Venn diagram analysis and presented in Supplementary Table **1**  Additional file 1

Paper: PMC8641180
